Source: Rummagene, which extracts columns of genes from supplementary tables. Genes are given as human symbols even where the study used another organism, and not in the table's order.

Genes (12): RPS6KA4 PPP1R7 BRAF PXN PRKAR2A CRKL PRKAR1A TLN1 PIK3R4 CRK PPP1R14A ITGA1
Column: ETJ-23-0049.nxml--Symbol
Caption: The known upstream and downstream effects of these phosphosites were summarized for ERK/MAPK signaling (**Table 2**)  ERK/MAPK pathway enriched phosphopeptides in homozygous mice and their known upstream/downstream effectorsBRAFCRKCRKLITGA1PIK3R4PPP1R7PPP1R14APRKAR1APRKAR2APXNRPS6KA4TLN1

Paper: PMC10563634
